Source: Rummagene, which extracts columns of genes from supplementary tables. Genes are given as human symbols even where the study used another organism, and not in the table's order.

Genes (64): ADCY6 ADCY9 ADRB1 AGT ALOX5AP ANXA2 AQP1 AQP9 ARG2 ASS1 BCL11A BCLAF1 BMP6 BMPR1A BMPR1B BMPR2 CCL2 CR1 CSF2 ECE1 EDN1 ERG F13A1 FLT1 GPM6B HAO2 HBB HBE1 HBG2 HBS1L HLA-E IGF1R ITGAV KDR KL LCAT LDLR LTA4H MAP2K1 MAP3K5 MAP3K7 MAP7 MET MPO MTHFR NOS1 NOS2 NOS3 NOX3 PDE7B PDS5B PEX7 SELP SLC12A6 SMAD3 SMAD6 SMAD9 SMURF1 STARD13 TEK TGFBR2 TGFBR3 TOX VCAM1
Column: gei-2-2009-023.nxml--Gene
Caption: focused on the study of genetic modifiers of SCD. Selected findings are summarized here. **Table 1**  Review of polymorphisms reported to date to be significantly associated with different SCD phenotypes. (*) = protectiveHBG2HBBGPM6BTOXHBE1AQP9MAP2K1SMAD6SMAD3KDRMAP3K7NOX3NOS3ASSNOS1FLT1ALOX5APKLPDE7BHAO2MAP3K5ARG2NOS2AHBS1LBTFMAP7PEX7UnknownBCL11AHBS1L-MYBHLA-A (*)IL-4RTNFa (*)ADRB2 (*)HLA DPB1 (*)VCAM1LDLRADCY9ANXA2BMP6CCL2CSF2ECE1ERGMETSELPTEKTGFBR3HLA DRB1(*)HLA DQB1VCAM1 (*)AGTMTHFRTGFBR2EDN1STARD13APRINET-1AQP1ITGAVF13A1BMPR1BSMURF1SMAD9UGT1AMPOIGF1RBMPR1AHLA-EACVRLIADCY6ADRB1BMPR2CR1FYLCATLTA4HSERPINCISLC12A6

Paper: PMC2855197
